Source: Rummagene, which extracts columns of genes from supplementary tables. Genes are given as human symbols even where the study used another organism, and not in the table's order.

Genes (181): ABCC9, ABO, ACVRL1, ADAMTS12, ADCY4, AJAP1, AKR1B1, ALKAL1, ALX1, ANGPTL2, ATP5MC2, BAIAP3, BARHL2, BDNF, BRINP1, C1QL2, C6orf58, C8orf88, CACNG7, CADPS, CARTPT, CCDC178, CCDC181, CCDC8, CD40, CD9, CDO1, CERKL, CHL1, CLDN11, CNTNAP5, CPXM1, DBX1, DEGS1, DMRTA2, DNAH8, DNM3, DPP6, DRGX, DYNLT5, EBF1, EDN3, FBXO39, FERD3L, FES, FLRT2, FOXA2, FOXE1, FSIP2, GABRB1, GALNT17, GALR1, GCM2, GHSR, GLIPR1L1, GNG11, GNG4, GRIA4, GRM5, GSX1, GYPC, H3-7, HOXA1, HOXD10, HOXD3, HOXD8, HS3ST2, HTR1B, ID4, INA, IRF4, ISL1, ITPRIPL1, KBTBD12, KCNA4, KCNA5, KCNH7, KCNIP4, KCNJ2, KLHL1, LAMA1, LHCGR, LMOD1, MAGI2, MARCHF1, MMP14, MTCL3, NECTIN3, NEFH, NETO1, NEUROD1, NKAPL, NKX1-1, NKX2-1, NKX2-4, NKX2-6, NKX6-2, NPTX2, NPY, NR2E1, NRIP2, NT5E, ONECUT1, OSTM1, PAX3, PAX6, PAX7, PCDH8, PCDHB15, PCDHGB6, PCDHGB7, PDGFRB, PLTP, PODN, POU2AF3, POU3F3, POU4F1, POU4F2, PRDM14, PRKCB, PROX1, PRRX1, PTF1A, RGS17, RGS7, RSPO2, RYR2, SALL1, SALL2, SALL3, SATB2, SHE, SIM1, SLC18A3, SLC6A3, SMIM17, SNTG1, SNX32, SOX1, SOX17, SOX21, SPAG6, STAT5A, SYN2, TAC1, TAL1, TBX18, TBXT, TCERG1L, TCF15, TDRD10, TGFB1I1, TGFBR1, TLX3, TMEM132C, TRIM71, TRIM9, TRPM2, TUBB6, TXNRD1, UTF1, VAX1, VCAN, VSTM2B, VSX1, VWC2, WNT2, XKR4, ZFP42, ZIC1, ZIC5, ZKSCAN4, ZNF132, ZNF154, ZNF208, ZNF300, ZNF454, ZNF560, ZNF578, ZNF835, ZSCAN12
Column: 13058_2025_2170_MOESM1_ESM.docx-1-Gene_ID

Genes (10): BRCA1, BRCA2, BRMS1, CDH1, CST6, ESR1, PIK3CA, PTEN, RASSF1, TP53
Column: 13058_2025_2170_MOESM1_ESM.docx-2-Gene

Paper: PMC12772020
